Paper: PMC4062532
Gene lists read by software from the paper's tables and supplementary files (Rummagene). Names were converted to human gene symbols, whatever the organism studied; row order is not kept.

Column: pone.0100204.s001.xls-Sheet1-Cluster_1
Caption: were termed “sets”. The complete list of genes in each set is shown in **Table S1**  BD associated index genes and corresponding gene sets.(XLS)  Click here for additional data file
Genes (25): VHLL, OR5M1, POF1B, KRT32, OR2T4, IL22, GYPA, SLC2A7, OR1L1, OR51F2, DGAT2L6, OR5K2, LCN10, NFE2, NOX1, MUC2, TMPRSS11B, TGM4, ATP6V1G3, SLCO1B3, SEMG1, IFNK, GTSF1L, CCT8L2, CD200R1L

Column: pone.0100204.s001.xls-Sheet1-Unnamed_2
Caption: were termed “sets”. The complete list of genes in each set is shown in **Table S1**  BD associated index genes and corresponding gene sets.(XLS)  Click here for additional data file
Genes (24): LEFTY2, OR6T1, GATA5, AGXT, DMRTB1, KRTAP13-3, SLCO1B3-SLCO1B7, OR5M1, SDR9C7, LRRC74A, TAS2R40, PSTPIP2, ST8SIA4, MIOX, MMP27, SLAMF6, LDHAL6B, GYPA, SLC2A7, ALOXE3, OR5H6, ADGRG4, GSDMC, NOX1

Column: pone.0100204.s001.xls-Sheet1-Unnamed_3
Caption: were termed “sets”. The complete list of genes in each set is shown in **Table S1**  BD associated index genes and corresponding gene sets.(XLS)  Click here for additional data file
Genes (24): MC5R, DGAT2L6, PKHD1, F11, MYL1, OR4C15, DDX53, TBX5, H2BC1, NOX1, LUM, OR5M1, TENT5D, AGXT, OR1L1, HSFY2, HCAR1, SPINK14, OR10X1, OR5D16, GP2, LDHAL6B, HOXA11, SSX1

Column: pone.0100204.s001.xls-Sheet1-Unnamed_4
Caption: were termed “sets”. The complete list of genes in each set is shown in **Table S1**  BD associated index genes and corresponding gene sets.(XLS)  Click here for additional data file
Genes (25): DMRTA2, ATN1, TRIM29, TFF1, EPM2A, RIN1, BCAM, TLX2, CEACAM19, NGF, TNRC18, ATAD3C, ASTL, SMARCA2, RANBP17, CYP4A11, PTGER2, EVPL, TSPAN10, OR11H12, ZSWIM8, RFNG, RBMS2, NLRC3, DEFB132

Column: pone.0100204.s001.xls-Sheet1-Unnamed_5
Caption: were termed “sets”. The complete list of genes in each set is shown in **Table S1**  BD associated index genes and corresponding gene sets.(XLS)  Click here for additional data file
Genes (25): ADAMTS7, BASP1, AMN, NPAS3, BCAM, SP7, PARP10, APEX2, HOXA3, ANXA8L1, ALDOA, ADM2, UTF1, RCOR2, ZNF771, KCNH3, LCE1D, MCAT, CPTP, CCDC85B, OGDH, ARTN, CACNA1I, AJAP1, RFX1

Column: pone.0100204.s001.xls-Sheet1-Unnamed_6
Caption: were termed “sets”. The complete list of genes in each set is shown in **Table S1**  BD associated index genes and corresponding gene sets.(XLS)  Click here for additional data file
Genes (25): PIGC, PAX1, ZDHHC8, PRSS58, SLC16A5, HNRNPU, SPINK7, SH3BP2, HIP1, KCNK15, TDRD10, ZNF775, IL27, ICOSLG, OR10C1, URAD, GFRA4, GSTCD, CCDC120, FGF3, GSN, NFYC, FAM47C, NCK2, SHROOM1

Column: pone.0100204.s001.xls-Sheet1-Unnamed_7
Caption: were termed “sets”. The complete list of genes in each set is shown in **Table S1**  BD associated index genes and corresponding gene sets.(XLS)  Click here for additional data file
Genes (23): MC5R, CNGA1, TGM4, OR5M1, AGXT, OR1L1, TMPRSS11B, ARR3, OR8D4, POF1B, DGAT2L6, SLC2A7, OR10K1, CBY2, CCT8L2, MUC17, GYPA, TENT5D, CD1D, OR10X1, ACOXL, SLCO1B3, NOX1

Column: pone.0100204.s001.xls-Sheet1-Unnamed_8
Caption: were termed “sets”. The complete list of genes in each set is shown in **Table S1**  BD associated index genes and corresponding gene sets.(XLS)  Click here for additional data file
Genes (24): ZNF71, DMD, TNPO2, GRK3, PTPRS, IRS2, SEPTIN3, SIRPA, PCDH15, NAV1, OPHN1, TNR, CLIP3, MAPK8IP1, NRXN2, PTK2, FAM20B, XYLT1, WDR1, ANXA8L1, ASTN1, ZNF436, ENAH, GMFB

Column: pone.0100204.s001.xls-Sheet1-Unnamed_9
Caption: were termed “sets”. The complete list of genes in each set is shown in **Table S1**  BD associated index genes and corresponding gene sets.(XLS)  Click here for additional data file
Genes (25): SPATA31G1, SIX5, ALX1, SERPINA3, PTK6, PLA2G2F, OR2G2, LILRA2, TUBB1, MAGEA9, CDKN2B, ZMIZ1, MAGEA8, MIA2, OR9Q1, NLRP12, LTB4R2, SACK1A, YIF1B, MAGEA2, CTF1, TXNDC2, DPPA2, GNAO1, KRT77

Column: pone.0100204.s001.xls-Sheet1-Cluster_2
Caption: were termed “sets”. The complete list of genes in each set is shown in **Table S1**  BD associated index genes and corresponding gene sets.(XLS)  Click here for additional data file
Genes (24): SLC26A4, LYZL4, FEZF2, DLX1, OR14I1, NPPA, MPPED1, NEUROD6, HSPB3, KCNV1, HRH1, ADCY2, ANXA8, RXFP1, GDA, OVOL2, PKD2L1, MCHR2, MEIS3, ADTRP, MEF2C, ABCC12, TBR1, SATB2

Column: pone.0100204.s001.xls-Sheet1-Unnamed_13
Caption: were termed “sets”. The complete list of genes in each set is shown in **Table S1**  BD associated index genes and corresponding gene sets.(XLS)  Click here for additional data file
Genes (25): TTC9B, CELF4, CACNA1B, NOL4, LINGO1, CACNB3, SEPTIN5, GPRIN1, GPM6A, FAM131A, ABR, SCN9A, DMRTC1, SCN3B, ADGRB2, FRRS1L, SLC8A2, SCN2A, RUNDC3A, DPF1, ENC1, NPDC1, HSD11B1L, SVOP, STX1A

Column: pone.0100204.s001.xls-Sheet1-Unnamed_14
Caption: were termed “sets”. The complete list of genes in each set is shown in **Table S1**  BD associated index genes and corresponding gene sets.(XLS)  Click here for additional data file
Genes (25): VSTM2L, PPP2R5C, GMFB, LARGE1, LMBRD2, IDS, AK5, TMEM181, GNA11, AJAP1, MTA3, SUB1, ARHGEF9, GRIA2, GRIA1, GABRA5, FAM171B, GRIA3, DLG2, ZFP69B, MMD, CHSY3, GABRA2, GNPTAB, PLPPR4

Column: pone.0100204.s001.xls-Sheet1-Unnamed_15
Caption: were termed “sets”. The complete list of genes in each set is shown in **Table S1**  BD associated index genes and corresponding gene sets.(XLS)  Click here for additional data file
Genes (25): ZNF26, ZDBF2, USP15, RNF145, PAIP1, RTF1, MBTPS1, VPS26B, EXOC6, ZFAND5, UBQLN2, ZNF398, MAPK14, ZNF148, ERICH3, ADGRB3, HECTD2, SSX2IP, RELCH, KDM5B, C11orf58, FAM117B, ABI2, CEP68, CLIP1

Column: pone.0100204.s001.xls-Sheet1-Unnamed_16
Caption: were termed “sets”. The complete list of genes in each set is shown in **Table S1**  BD associated index genes and corresponding gene sets.(XLS)  Click here for additional data file
Genes (25): MAPT, ATP13A2, MAPK8IP2, ACTR1A, DCTN1, PTPA, CDIP1, ATP6V0E2, SBF1, SGSM3, BAP1, ATP6AP1, ABCA3, COASY, FBXW5, NELFB, PLD3, APBB1, HAGH, FARSA, CAPNS1, KIF1A, TCF25, PPP1R12C, PIN1

Column: pone.0100204.s001.xls-Sheet1-Unnamed_17
Caption: were termed “sets”. The complete list of genes in each set is shown in **Table S1**  BD associated index genes and corresponding gene sets.(XLS)  Click here for additional data file
Genes (24): CSTPP1, ALDOA, CAP2, MPND, TAGLN3, MAPK10, CLSTN1, TUBB3, PLD3, TUBA4A, AACS, PRKAR1B, ATP6V0C, PI4KA, DUSP3, YWHAB, CA1, SYP, PIN1, RAB6B, KIFAP3, VPS35, NME1, AP2S1

Column: pone.0100204.s001.xls-Sheet1-Unnamed_18
Caption: were termed “sets”. The complete list of genes in each set is shown in **Table S1**  BD associated index genes and corresponding gene sets.(XLS)  Click here for additional data file
Genes (25): KCNT2, CACNG3, GABRA3, SLC30A3, RAB27B, PGM2L1, SVOP, VSTM2L, DCLK1, SEMA4F, LY6H, SCN3B, PCDH19, MBOAT7, RAPH1, RIMBP2, CCK, ENC1, SYT17, MRTFB, TMEM130, DPF1, SUB1, BASP1, HMGCR

Column: pone.0100204.s001.xls-Sheet1-Unnamed_19
Caption: were termed “sets”. The complete list of genes in each set is shown in **Table S1**  BD associated index genes and corresponding gene sets.(XLS)  Click here for additional data file
Genes (24): MMADHC, PSMG1, POLR3K, BABAM1, MAGEF1, ATP6V0D1, UBE2E3, APBB1, ATG101, BRF2, XRCC6, NME1, MAGED1, MADD, PITHD1, HAGH, PSMA1, PIH1D1, NDUFS2, PDCD6, POLR2B, SLBP, BSCL2, PSMC6

Column: pone.0100204.s001.xls-Sheet1-Unnamed_20
Caption: were termed “sets”. The complete list of genes in each set is shown in **Table S1**  BD associated index genes and corresponding gene sets.(XLS)  Click here for additional data file
Genes (25): MSH2, PAFAH1B1, TAF9, KLHL12, RAD23B, CCT5, GOPC, G3BP2, CERT1, CCT2, PWP1, MAEA, RAN, ZNF25, PSMA1, DNAJB9, ARMCX1, YIPF5, YTHDF2, CSNK1G3, UBR1, ZYG11B, TRMT10C, ANKRD46, IARS1

Column: pone.0100204.s001.xls-Sheet1-Cluster_3
Caption: were termed “sets”. The complete list of genes in each set is shown in **Table S1**  BD associated index genes and corresponding gene sets.(XLS)  Click here for additional data file
Genes (24): EIF1AX, CLASP2, MTMR4, RINT1, RALGAPA1, FASTKD5, BLMH, B3GALNT2, ELAVL3, SLC25A32, DNM3, MICU3, ANK3, COPA, FGF9, DDHD2, SKIC3, RUFY2, ARIH2, RICTOR, PPP3CC, RPS6KB1, DMXL1, RABGEF1

Column: pone.0100204.s001.xls-Sheet1-Unnamed_24
Caption: were termed “sets”. The complete list of genes in each set is shown in **Table S1**  BD associated index genes and corresponding gene sets.(XLS)  Click here for additional data file
Genes (25): PNMA3, BICDL1, MAP2K4, MARK1, KCNJ6, ELAVL4, MAST1, NAP1L3, SMAP1, UBE2O, PPM1E, NALF1, CHD5, LRP8, TTC39C, CDK14, LRFN2, NRXN1, NAP1L2, GABRG2, SNAP91, PPP2R5E, GLS, GRK3, FBXW7

Column: pone.0100204.s001.xls-Sheet1-Unnamed_25
Caption: were termed “sets”. The complete list of genes in each set is shown in **Table S1**  BD associated index genes and corresponding gene sets.(XLS)  Click here for additional data file
Genes (25): OSBPL5, EPN3, SLC45A4, SLC17A6, SCN1A, CELF2, BCL2L2, KMO, PRICKLE1, RGS6, SIPA1L2, CHML, EFR3A, RFPL3, FGF12, P2RX6, KCNC2, OPN3, EIF5A2, PDE4A, CAMK2G, TAFA2, FAM3C, MCF2, KCNH5

Column: pone.0100204.s001.xls-Sheet1-Unnamed_26
Caption: were termed “sets”. The complete list of genes in each set is shown in **Table S1**  BD associated index genes and corresponding gene sets.(XLS)  Click here for additional data file
Genes (25): BCAT1, CMC2, COPS5, RAB33A, RAP1GDS1, BACE1, DHCR24, MRPS22, RWDD1, VDAC2, TMEM59, RETREG1, HTATIP2, AGTPBP1, TNFRSF21, RTCA, ENDOD1, TMEM230, STK39, HPF1, MRPL48, ARL6IP5, UBE2G1, MTMR2, CYRIB
